Paper: PMC9512697
Gene lists read by software from the paper's tables and supplementary files (Rummagene). Names were converted to human gene symbols, whatever the organism studied; row order is not kept.

Column: NIHMS1836655-supplement-Supplementary_Tables.xls-Table_S20-Unnamed_4
Genes (101): KCNC4 RNF5 TCF20 FUT8 CDH13 GCLC EHBP1 VAV3 ADCY8 HLA-DQA1 CCHCR1 PBX2 SLC16A12 PCCA SHROOM3 GMFG HBG2 PCDH15 CCDC85C PRDM14 ATP1A1 RALGAPB MAPKAP1 MACROH2A1 PPP6R2 ITGA4 STK39 CLDN11 TCF7L2 RASA3 SBF2 IL10 PSMA4 PRDM11 MYO1D PARD3B PSG1 SLC26A8 CSF2RB WNK1 CNNM1 TRPM3 EFR3B KHDRBS2 ATF7 IPCEF1 CCDC38 MAP4K5 RERGL IGSF10 FRY PEAK1 COX4I2 RAPGEF4 EMID1 SSH1 PSORS1C1 KIF2B SDCBP2 BMPR1B CADM1 PATE1 CNPY1 F2 AP3M2 TMEM245 PRELID2 C10orf143 COMT BABAM2 AGPAT1 GABRA4 APBB2 CUBN ITPR2 PLIN3 MAGI2 CNTN5 LURAP1L SYCP1 ZNF528 EFCC1 FGF14 HLA-C RAB3IL1 CDH2 SH3BGR HLA-DRB1 IGF2R CHMP3 MPV17L MICB CSMD1 HLA-DQB1 KCNIP4 CDC42BPA PHACTR3 FSHR HLA-DQB2 SYBU IREB2

Column: NIHMS1836655-supplement-Supplementary_Tables.xls-Table_S21-Unnamed_4
Genes (175): CDH13 CDKAL1 ASCC2 HLA-DQB2 TCF7L2 PRELID2 RANBP10 SORBS2 SMIM12 CSAD ADAM12 PLIN3 ATE1 IGF2R KMT2D SLC17A9 GLCE ARHGAP15 ANO7 LZTS1 DYNC2H1 DAB1 NRG3 TMC7 CPQ THSD7A PTPRN2 JAZF1 C10orf143 FMN1 OTUD7A ATP1A1 VPS53 MGAT5 CCER1 ABCB4 FCHSD2 FREM1 BAIAP2L1 EBF2 RADIL CSF2RB HPSE2 HTR1B NFATC2 CNTN5 CABLES2 TICAM2 LGR4 TGM6 PCCA CARMIL1 MERTK TERT CIRSR CDK18 SAXO1 GABRB1 ZNF155 SIK3 GSDMB CIAPIN1 HLA-DRB1 ZMIZ1 SLC39A11 ASCC3 WNK1 BRSK2 CNNM1 PBX2 EHBP1 BTNL2 HSDL2 FGF14 PRORP SLC17A5 AKR1D1 EPB41L4B PSORS1C1 BMP4 POC5 IQCJ-SCHIP1 HLA-DQA1 MCC MAGI2 SH3BGR CSMD1 CYBA ACOT6 ERBB4 ASAP1 ATG7 ETV3L CYP24A1 HLA-DRA MTA3 HSD17B3 RAD51B LMO7 HS3ST4 SLC16A12 MAML3 MYO15B BPNT2 DOK7 WWOX SDCBP2 PSG1 SPACA3 MUC21 EEFSEC PPP1R16B MAT2A PPFIBP2 EFR3B FAM163A MTTP TNF HDAC9 NID2 MYO3A ZNF551 ZNF70 ORC2 ATF7 PLG FRMD4A LRP1B AGPAT1 NOTCH4 PLA2G4E COL23A1 CLPTM1L C4orf50 MICB TPK1 SUMF1 GALNTL6 IREB2 CUBN MTG2 WRNIP1 TNRC18 CLDN11 OTP MAML2 SMIM29 DOCK3 HLA-DQB1 COL21A1 TSBP1 SPTBN4 SPMIP4 PPP6R2 TRPM3 MMP9 HLA-B GAS7 FABP2 RIT2 CAPG PPT2 ADCY2 IPCEF1 COL4A2 CRTAP HLA-C OR51E2 MTAP CFAP251 CAMTA1 MACROH2A1 ELOVL6 MICAL2 BTBD9

Column: NIHMS1836655-supplement-Supplementary_Tables_and_Figures.doc-6-SNP_1_2
Caption: versus antagonistic for these two pairs of SNPs coded in the genetic dominant model (**Supplementary Tables 1**)
Genes (6): BTNL2 TERT HLA-DQA1 TSBP1 HHAT CSMD1

Column: NIHMS1836655-supplement-Supplementary_Tables_and_Figures.doc-6-SNP_2_2
Caption: versus antagonistic for these two pairs of SNPs coded in the genetic dominant model (**Supplementary Tables 1**)
Genes (5): PRRT1 HLA-B CLPTM1L HLA-DQA1 HLA-DQA2

Column: NIHMS1836655-supplement-Supplementary_Tables_and_Figures.doc-9-Gene_Symbol
Caption: versus antagonistic for these two pairs of SNPs coded in the genetic dominant model (**Supplementary Tables 1**)
Genes (25): GPANK1 HLA-DRB1 C4A MICB HLA-DQB2 CCHCR1 CSMD1 HLA-DQA2 CLPTM1L TERT RNF5 HLA-DRB5 PRRT1 BTNL2 NOTCH4 HLA-DQA1 PSORS1C2 HLA-C PSORS1C1 HLA-DQB1 TSBP1 CYP21A2 HLA-B HHAT LY6G5B
